Paper: PMC11526661
Gene lists read by software from the paper's tables and supplementary files (Rummagene). Names were converted to human gene symbols, whatever the organism studied; row order is not kept.

Column: 13024_2024_772_MOESM1_ESM.xlsx-ST_2_Missing_Proteins-Supplementary_Table_2_Percentage_missing_proteins_in_each_participant_subgroup
Genes (911): AARSD1 ABHD14B ABL1 ACAN ACE2 ACP6 ACVRL1 ADA ADAM15 ADGRB3 ADGRE2 ADGRG1 ADGRG2 ADM AGR2 AGR3 AGRP AHCY AIFM1 AKT1S1 ALCAM ALDH1A1 ALDH3A1 AMBP AMIGO2 AMN ANG ANGPT1 ANGPT2 ANGPTL1 ANGPTL3 ANGPTL4 ANGPTL7 ANXA1 ANXA10 ANXA11 ANXA4 AOC1 AOC3 APBB1IP APEX1 APLP1 APOM APP AREG ARG1 ARHGAP1 ARHGEF12 ARNT ARSA ARSB ARTN ASGR1 ATG4A ATP6AP2 ATP6V1F AXIN1 AXL AZU1 B4GALT1 B4GAT1 BACH1 BAG6 BAMBI BANK1 BCAM BCAN BCL2L11 BCR BGN BID BIRC2 BLVRB BOC BST1 BST2 BTC BTN3A2 C1QTNF1 C2 CA1 CA12 CA13 CA14 CA2 CA3 CA4 CA5A CA6 CA9 CADM3 CALCA CALR CAMKK1 CANT1 CAPG CARHSP1 CBL CCDC80 CCL11 CCL14 CCL15 CCL16 CCL17 CCL18 CCL19 CCL20 CCL21 CCL23 CCL24 CCL25 CCL27 CCL28 CCL3 CCL4 CCL5 CCN1 CD109 CD160 CD163 CD164 CD177 CD1C CD200 CD200R1 CD207 CD209 CD244 CD27 CD28 CD2AP CD300LG CD302 CD33 CD38 CD4 CD40 CD46 CD48 CD5 CD58 CD59 CD6 CD63 CD69 CD70 CD74 CD79B CD83 CD84 CD8A CD93 CD99L2 CDCP1 CDH1 CDH15 CDH17 CDH2 CDH3 CDH5 CDH6 CDHR5 CDKN1A CDNF CDON CDSN CEACAM1 CEACAM3 CEACAM5 CEACAM8 CERT1 CES1 CES2 CETN2 CFC1 CFHR5 CGA CHI3L1 CHIT1 CHL1 CHRDL2 CKAP4 CLEC10A CLEC11A CLEC14A CLEC1A CLEC1B CLEC4A CLEC4C CLEC4D CLEC4G CLEC5A CLEC6A CLEC7A CLMP CLSPN CLSTN1 CLSTN2 CLSTN3 CLUL1 CNDP1 CNTN1 CNTN2 CNTN4 CNTN5 CNTNAP2 COCH COL18A1 COL1A1 COL4A1 COLEC12 COMP COMT CPA1 CPA2 CPB1 CPE CPM CPXM1 CR2 CRADD CRELD2 CRH CRHBP CRIM1 CRIP2 CRIPTO CRISP2 CRKL CRNN CRTAC1 CRTAM CRX CSNK1D CST3 CST5 CST6 CSTB CTF1 CTRC CTSC CTSD CTSF CTSH CTSL CTSO CTSS CTSV CTSZ CX3CL1 CXADR CXCL1 CXCL10 CXCL11 CXCL12 CXCL13 CXCL16 CXCL5 CXCL6 CXCL8 CXCL9 DAB2 DAG1 DAPP1 DCBLD2 DCN DCTN1 DCTN2 DDAH1 DDC DDR1 DECR1 DEFA1 DEFB4A DFFA DGKZ DIABLO DKK3 DKKL1 DLL1 DNAJB1 DNER DPEP1 DPEP2 DPP10 DPP4 DPP6 DPP7 DRAXIN DSC2 DSG3 DSG4 DUSP3 ECE1 EDA2R EDAR EDIL3 EFEMP1 EFNA4 EGF EGFL7 EGFR EGLN1 EIF4B EIF4G1 EIF5A ENAH ENG ENO2 ENPP2 ENPP7 ENTPD2 ENTPD5 ENTPD6 EPHA10 EPHA2 EPHB4 EPHB6 EPO ERBB2 ERBB3 ERBB4 ERBIN EREG ESAM EZR F11 F7 FABP2 FABP4 FABP9 FADD FAM3B FAM3C FAP FAS FASLG FBP1 FCAR FCER2 FCGR2A FCGR3B FCN2 FCRL1 FCRL3 FCRL5 FCRL6 FCRLB FES FETUB FGF2 FGFR2 FGR FHIT FKBP1B FKBP4 FKBP5 FKBP7 FLI1 FLRT2 FOSB FOXO1 FSTL3 FUCA1 FURIN FUT8 FXYD5 GAL GALNT10 GALNT2 GALNT3 GAS6 GBP2 GCG GCNT1 GDNF GFRA2 GGT5 GH2 GHRL GKN1 GLB1 GLO1 GLRX GNLY GP1BA GP6 GPC1 GPNMB GRAP2 GRN GSAP GSTP1 GUSB GZMA GZMB GZMH HAGH HAO1 HAVCR1 HAVCR2 HCLS1 HDGF HEXIM1 HGF HMOX2 HNMT HPGDS HS3ST3B1 HS6ST1 HSD11B1 HSP90B1 HSPG2 HTRA2 ICA1 ICAM1 ICAM3 ICOSLG IDUA IFI30 IFNL1 IFNLR1 IGF1R IGF2R IGFBP3 IGFBP6 IGFBPL1 IGSF3 IKBKG IKZF2 IL10 IL12RB1 IL13 IL13RA1 IL15 IL16 IL17RB IL18 IL2 IL32 IL33 IL36R IL3RA IL4 IL5 IL6 IL7 IL7R ILKAP IMPA1 ING1 INHBC INPPL1 IQGAP2 IRAG2 IRAK1 IRAK4 IRF9 ISLR2 ITGA11 ITGA5 ITGA6 ITGAM ITGAV ITGB1 ITGB1BP1 ITGB1BP2 ITGB2 ITGB5 ITGB6 ITGB7 ITM2A JUN KAZALD1 KIFBP KIR2DL3 KIR3DL1 KIRREL2 KIT KITLG KLB KLK10 KLK11 KLK12 KLK13 KLK6 KLRD1 KPNA1 KRT19 KYAT1 KYNU LAG3 LAIR1 LAMA4 LAMP3 LAT LAT2 LAYN LCN2 LEP LEPR LGALS7 LGMN LHB LIF LILRA5 LILRB1 LILRB2 LILRB4 LILRB5 LPL LRIG1 LRP1 LRP11 LRRN1 LTA LTA4H LTBP2 LTBP3 LTBR LXN LY75 LY9 LYAR LYN LYPD1 LYPD3 LYVE1 MAD1L1 MAEA MAGED1 MANF MAP2K6 MAP4K5 MAPT MARCO MASP1 MATN2 MATN3 MAX MB MBL2 MCFD2 MDGA1 MEGF9 MEP1B MEPE MERTK MESD MET METAP1 METAP1D METRNL MFAP5 MFGE8 MGMT MIA MIF MILR1 MMP12 MMP7 MOG MPO MRC2 MSLN MSMB MSR1 MVK MYOC NAA10 NAAA NADK NBL1 NBN NCAM1 NCAN NCF2 NCLN NCR1 NDRG1 NECTIN2 NECTIN4 NEFL NF2 NFATC1 NFATC3 NFKBIE NID1 NID2 NINJ1 NMNAT1 NOMO1 NOS3 NOTCH1 NPDC1 NPM1 NPPB NPPC NPTXR NQO2 NRP1 NRP2 NRTN NTF4 NTRK2 NTRK3 NUB1 NUCB2 NUDT5 NXPH1 OMD OMG OPTC OSM OSMR P4HB PADI2 PAEP PAG1 PAK4 PAM PAMR1 PAPPA PARK7 PCDH17 PCOLCE PCSK9 PDCD1 PDGFC PDGFRB PDP1 PEAR1 PEBP1 PFDN2 PFKM PGF PGLYRP1 PHOSPHO1 PI3 PIK3AP1 PILRA PILRB PLA2G10 PLA2G4A PLA2G7 PLIN1 PLTP PLXDC1 PLXNA4 PLXNB1 PLXNB2 PLXNB3 PMVK PODXL PODXL2 PON2 PON3 PPIB PPM1B PPP1R2 PPP1R9B PPP3R1 PPY PRCP PRDX1 PRDX3 PRDX5 PRDX6 PREB PRELP PRKAB1 PRKCQ PRKRA PROC PROK1 PRSS2 PRSS27 PRSS8 PRTFDC1 PRTG PRTN3 PSG1 PSIP1 PSMA1 PSME1 PTH1R PTK7 PTN PTPN1 PTPN6 PTPRF PTPRJ PTPRS PTS PTX3 PVALB PVR PXN QDPR QPCT RARRES1 RARRES2 RASA1 RASSF2 RBKS RCOR1 REG1A REG3A REG4 RELT REN RET RETN RGMA RGMB RGS8 RIGI RNASE3 RNF31 ROBO1 ROBO2 ROR1 RPS6KB1 RRM2B RSPO1 RSPO3 RTN4R S100A11 S100A4 S100P SAA4 SCAMP3 SCARA5 SCARB2 SCARF1 SCARF2 SCGB3A1 SCGB3A2 SDC1 SDC4 SELE SELL SELP SEMA3F SEMA4C SEMA7A SERPINA12 SERPINA5 SERPINA7 SERPINA9 SERPINB6 SERPINB8 SEZ6L SEZ6L2 SFRP1 SH2B3 SH2D1A SIGLEC1 SIGLEC10 SIGLEC6 SIGLEC7 SIRPB1 SIRT2 SIRT5 SIT1 SKAP1 SLAMF1 SLAMF7 SLAMF8 SLITRK2 SLITRK6 SMAD1 SMOC1 SMOC2 SMPD1 SNAP23 SNAP29 SNCG SOD1 SOD2 SORCS2 SORT1 SOST SPARC SPARCL1 SPINK1 SPINK5 SPINT1 SPINT2 SPOCK1 SPON1 SPON2 SPP1 SPRY2 SRC SRP14 SRPK2 SSC4D ST3GAL1 ST6GAL1 STAMBP STC1 STIP1 STK4 STX16 STX6 STX8 STXBP3 SULT1A1 SULT2A1 SUMF2 TACC3 TACSTD2 TAFA5 TANK TBCB TCL1A TCL1B TCN2 TDRKH TEK TF TFF2 TFF3 TFPI TGFBI TGFBR3 TGM2 THBS2 THBS4 THOP1 THPO TIE1 TIGAR TIMD4 TIMP1 TIMP4 TINAGL1 TLR3 TMPRSS15 TMPRSS5 TMSB10 TNC TNF TNFRSF10A TNFRSF10C TNFRSF11A TNFRSF11B TNFRSF12A TNFRSF13B TNFRSF13C TNFRSF14 TNFRSF19 TNFRSF21 TNFRSF4 TNFRSF6B TNFRSF9 TNFSF10 TNFSF11 TNFSF12 TNFSF13 TNFSF13B TNFSF14 TNNI3 TNXB TOP2B TP53 TPP1 TPPP3 TPSAB1 TRAF2 TREM1 TRIM21 TRIM5 TSHB TSLP TUBGCP5 TXLNA TXNDC5 TYMP TYRO3 UBE2F UMOD UNC5C USP8 VAMP5 VASH1 VASN VCAM1 VCAN VEGFA VEGFD VIM VSIG2 VSIG4 VSTM1 VWC2 WAS WASF1 WASF3 WFDC2 WFIKKN1 WFIKKN2 WNT9A WWP2 XCL1 XG XPNPEP2 YES1 ZBTB16 ZBTB17

Column: 13024_2024_772_MOESM1_ESM.xlsx-ST_3_pQTLs_Sun_2023-Supplementary_Table_3_Protein_quantitative_trait_loci_pQTLs_for_candidate_and_suggestive_proteins_derived_from_Sun_et_al_2023
Genes (29): ANGPTL4 ANXA10 AREG ASGR1 CALCA CHI3L1 CTSV CX3CL1 DPEP1 GDF15 GDNF HAVCR1 HGF IL10 LGALS4 MMP10 MMP3 NCR1 NEFL OMG PIGR PTX3 ST3GAL1 SULT2A1 TFF3 TGFA TNF TNFRSF11B WFDC2

Column: 13024_2024_772_MOESM1_ESM.xlsx-ST_3_pQTLs_Sun_2023-Unnamed_17
Genes (28): ANGPTL4 ANXA10 AREG ASGR1 CALCA CHI3L1 CTSV CX3CL1 DPEP1 GDF15 GDNF HAVCR1 HGF IL10 LGALS4 MMP10 MMP3 NCR1 OMG PIGR PTX3 ST3GAL1 SULT2A1 TFF3 TGFA TNF TNFRSF11B WFDC2

Column: 13024_2024_772_MOESM1_ESM.xlsx-ST_3_pQTLs_Sun_2023-Unnamed_18
Genes (155): ABCA6 ABCF2 ABO ADAM17 ADH5 AHSG ALDH1A2 ANGPTL4 ANXA10 APOH AREG ARHGAP26 ARHGAP45 ARHGEF3 ARID1A ASGR1 AUTS2 BCAR1 BCL7B BICC1 BUD13 CCDC97 CFAP57 CHI3L1 CHPT1 CHST13 CLEC16A COLEC10 CPN2 CPS1 CREB5 CTSV CX3CL1 CX3CR1 DIS3L2 EBF2 ECE1 ELF5 ERN1 EXOC3L4 FAS FBXO21 FCGR2B FCGR3B FLT3 FPR3 FUT1 FUT2 FUT3 FUT6 GALNT6 GCKR GCNT1 GDNF GSDMB GSTA5 HAVCR1 HBD HBS1L HGF HGFAC HLA-A HLA-DRB1 HNF1A HNF4A IL10RA IL15RA IL19 IL38 IL6R ITGB5 ITGB8 ITIH1 ITIH2 JAG1 JMJD1C KLRC2 LAMA5 LAPTM5 LGALS7 LILRB5 MAFF MAP2K6 MARCHF3 MERTK MME MMP10 MMP3 MRC1 MSR1 MUC1 MYO1G MYRF NDFIP1 NDUFAF8 NPHS2 NRTN NUDT14 OMG OR5B2 P2RY2 PAX8 PDE3A PDILT PIGR PKD2L1 PNPLA3 PPP1R16A PRKAG2 PSMD3 PSRC1 PTPN22 PTX3 PXK R3HDM2 RASIP1 RHBDF2 RUNX2 RUNX3 SBNO2 SCD5 SERPINA1 SH2B3 SH3TC2 SHROOM3 SLC34A1 SLC39A8 SLCO1B1 SLFN12L SORT1 SOX6 SPATA33 SRSF4 ST3GAL1 SULT2A1 TFF3 TGFA THRB TNF TNFAIP6 TOX2 TRERF1 TRPS1 VEGFA VTN WFDC2 XKR9 ZBTB7B ZCCHC24 ZFP36L1 ZFPM2 ZMIZ1 ZNF333 ZNF763 ZNF765

Column: 13024_2024_772_MOESM1_ESM.xlsx-ST_3_pQTLs_Sun_2023-Unnamed_19
Genes (156): ABCA6 ABCF2 ABO ADAM17 ADH5 AHSG ALDH1A2 ANGPTL4 ANXA10 APOH AREG ARHGAP26 ARHGAP45 ARHGEF3 ARID1A ASGR1 AUTS2 BCAR1 BCL7B BICC1 BUD13 CCDC97 CFAP57 CHI3L1 CHPT1 CHST13 CLEC16A COLEC10 CPN2 CPS1 CREB5 CTSV CX3CL1 CX3CR1 DIS3L2 EBF2 ECE1 ELF5 ERN1 EXOC3L4 FAS FBXO21 FCGR2B FCGR3B FLT3 FPR3 FUT1 FUT2 FUT3 FUT6 GALNT6 GCKR GCNT1 GDNF GSDMB GSTA5 HAVCR1 HBD HBS1L HGF HGFAC HLA-A HLA-DRB1 HNF1A HNF4A IL10RA IL15RA IL19 IL38 IL6R ITGB5 ITGB8 ITIH1 ITIH2 JAG1 JMJD1C KLRC2 LAMA5 LAPTM5 LGALS7 LILRB5 LOC124906010 MAFF MAP2K6 MARCHF3 MERTK MME MMP10 MMP3 MRC1 MSR1 MUC1 MYO1G MYRF NDFIP1 NDUFAF8 NPHS2 NRTN NUDT14 OMG OR5B2 P2RY2 PAX8 PDE3A PDILT PIGR PKD2L1 PNPLA3 PPP1R16A PRKAG2 PSMD3 PSRC1 PTPN22 PTX3 PXK R3HDM2 RASIP1 RHBDF2 RUNX2 RUNX3 SBNO2 SCD5 SERPINA1 SH2B3 SH3TC2 SHROOM3 SLC34A1 SLC39A8 SLCO1B1 SLFN12L SORT1 SOX6 SPATA33 SRSF4 ST3GAL1 SULT2A1 TFF3 TGFA THRB TNF TNFAIP6 TOX2 TRERF1 TRPS1 VEGFA VTN WFDC2 XKR9 ZBTB7B ZCCHC24 ZFP36L1 ZFPM2 ZMIZ1 ZNF333 ZNF763 ZNF765

Column: 13024_2024_772_MOESM1_ESM.xlsx-ST_5_Resiliency_APOEe4-Supplementary_Table_5_Difference_in_APOEe4-resiliency-associated_protein_abundance_between_resilient_and_non-resilient_groups
Genes (14): ANGPTL4 ASGR1 CHI3L1 CX3CL1 GDNF IL10 NCR1 NEFL OMG PTX3 ST3GAL1 SULT2A1 TFF3 TNF

Column: 13024_2024_772_MOESM1_ESM.xlsx-ST_17_APOEe4_ADRD_correlation-Unnamed_7; 13024_2024_772_MOESM1_ESM.xlsx-ST_17_APOEe4_ADRD_correlation-Unnamed_14
Genes (15): ANGPTL4 ASGR1 CHI3L1 CX3CL1 GDNF IL10 NCR1 NEFL OMG PTX3 RHOD ST3GAL1 SULT2A1 TFF3 TNF

Column: 13024_2024_772_MOESM1_ESM.xlsx-ST_18_APOEe3_ADRD_correlation-Unnamed_7; 13024_2024_772_MOESM1_ESM.xlsx-ST_18_APOEe3_ADRD_correlation-Unnamed_14
Genes (8): ANXA10 CALCA CHI3L1 CTSV DPEP1 NEFL RHOD WFDC2
